Paper: PMC8380155
Source: Rummagene, which extracts columns of genes from supplementary tables. Genes are given as human symbols even where the study used another organism, and not in the table's order.

Column: ACP2021-6653681.nxml--Cytokines_and_growth_factors
Caption: contents of VEGF, HGF, NGF, KGF, IL-6, IL-8, and TGF-β1 in CM were shown **Table 1**  Cytokines and growth factors in hucMSC conditioned medium. The conditioned medium was collected after incubating with serum-free DMEM for 48 hours. Levels of VEGF, HGF, NGF, KGF, IL-6, IL-8, and TGF-β1 were measured by using ELISAVEGFHGFNGFKGFIL-6IL-8TGF-β1
Genes (5): IL6, HGF, FGF7, NGF, VEGFA
